Paper: PMC8312248
Gene lists read by software from the paper's tables and supplementary files (Rummagene). Names were converted to human gene symbols, whatever the organism studied; row order is not kept.

Column: fgene-12-685104.nxml--Gene_name
Caption: while lowly expressed GNG8 and TNFRSF13B were enriched in the adherens junction and proteasome (**Table 4**)  Single-gene GSEA in FOXA2, METTL7B, SYT14, GNG8, MYO1H, and TNFRSF13BFOXA2METTL7BSYT14GNG8MYO1HTNFRSF13B
Genes (7): FOXA2, GAPDH, GNG8, MYO1H, SYT14, TMT1B, TNFRSF13B

Column: fgene-12-685104.nxml--Gene
Genes (6): FOXA2, GNG8, MYO1H, SYT14, TMT1B, TNFRSF13B
